Gene lists read by software from the paper's tables and supplementary files (Rummagene). Names were converted to human gene symbols, whatever the organism studied; row order is not kept.

Genes (26): ACAA2 ACOX1 ACSL1 ACSL5 ACSS2 CD36 CPT2 DGAT1 FABP3 FABP4 FABP5 GOT2 LIPG LPL MFSD2A PEX3 PLIN2 SLC22A5 SLC25A20 SLC27A2 SLC27A3 SLC27A4 SLC27A6 SOAT1 SREBF1 VLDLR
Column: 41598_2022_Article_24040.nxml--Unnamed_0
Caption: MFSD2A were negatively correlated with TG, and CPT2 was negatively correlated with insulin (Table **3**)  Gene correlations with maternal valuesPACOX1PEX3CROTCPT2PRKAA1SLC22A5COX7BCACTACAT1ACAA2PPARACPT1BLPLLIPGMFSD2ASLC27A4SLC27A3CD36GOT2FABP4VLDLRSLC27A6FABP3LDLRSLC27A2FABP5PLIN2ACACAACSS2ACSL1ACSL5SREBF1SCDPPARGDGAT1

Genes (36): ACAA2 ACACA ACAT1 ACOX1 ACSL1 ACSL5 ACSS2 CD36 COX7B CPT1B CPT2 CROT DGAT1 FABP3 FABP4 FABP5 GOT2 LDLR LIPG LPL MFSD2A OCA2 PEX3 PLIN2 PPARA PPARG PRKAA1 SCD SLC22A5 SLC25A20 SLC27A2 SLC27A3 SLC27A4 SLC27A6 SREBF1 VLDLR
Column: 41598_2022_Article_24040.nxml--Gene

Paper: PMC9653480
